Paper: PMC8283206
Gene lists read by software from the paper's tables and supplementary files (Rummagene). Names were converted to human gene symbols, whatever the organism studied; row order is not kept.

Column: supplemental_data_duran_et_al_revised_ddab131.docx-0-Unnamed_0
Caption: as assessed with RT-qPCR probes against the HA tag (Fig. 1B) and total CLCN5 (**Supplementary Material, Fig. S1C**)  Click here for additional data file
Genes (19): C3 PTGFR PTPRD EHF SLC34A2 DPP4 CDH3 EMP1 KRT7 SLPI CDH1 MAOA CXCL6 MUC1 SOSTDC1 CSGALNACT1 LIX1 ANPEP ARHGEF38

Column: supplemental_data_duran_et_al_revised_ddab131.docx-1-Unnamed_0
Caption: as assessed with RT-qPCR probes against the HA tag (Fig. 1B) and total CLCN5 (**Supplementary Material, Fig. S1C**)  Click here for additional data file
Genes (19): ZPLD1 SLC14A1 ST8SIA2 SLC16A10 TTC29 KIT ACSM3 TMEM178A SFRP4 ZNF385D ITGA11 HMCN1 ADAMTS16 MAP3K7CL RAB3B ENTREP2 DIRAS2 NTM PGM5

Column: supplemental_data_duran_et_al_revised_ddab131.docx-2-Unnamed_0
Caption: as assessed with RT-qPCR probes against the HA tag (Fig. 1B) and total CLCN5 (**Supplementary Material, Fig. S1C**)  Click here for additional data file
Genes (19): ENTPD1 LUM ADGRF1 CDH1 TAGLN EHF OPRPN ZDHHC15 MUC1 PDE1C KRT7 MACC1 MAP1B LCN2 SLCO2B1 MFAP5 WNT7A FABP3 C3

Column: supplemental_data_duran_et_al_revised_ddab131.docx-3-Unnamed_0
Caption: as assessed with RT-qPCR probes against the HA tag (Fig. 1B) and total CLCN5 (**Supplementary Material, Fig. S1C**)  Click here for additional data file
Genes (18): CXCL6 PRKAR2B SLC17A1 NR1D1 TCF4 SLC27A2 PTPRD EFHB KCNJ15 RELN HES1 KLF10 ANPEP NR1H4 SLC17A3 CLDN2 MATN2 RPL22L1

Column: supplemental_data_duran_et_al_revised_ddab131.docx-4-Unnamed_0
Caption: as assessed with RT-qPCR probes against the HA tag (Fig. 1B) and total CLCN5 (**Supplementary Material, Fig. S1C**)  Click here for additional data file
Genes (20): NPAS2 HS3ST2 MLPH THY1 ADAMTS9 GREM1 EMX2 KHDRBS3 SGIP1 CLDN10 CDH13 CPT1A NR1H4 NETO1 ABCB5 C3 LCP1 CACNA2D3 FLG MFAP5

Column: supplemental_data_duran_et_al_revised_ddab131.docx-5-Unnamed_0
Caption: as assessed with RT-qPCR probes against the HA tag (Fig. 1B) and total CLCN5 (**Supplementary Material, Fig. S1C**)  Click here for additional data file
Genes (18): SNAI1 ZPLD1 COBL SELENOP CLDN2 SLC17A1 HLA-DMA SPNS2 EFCAB13 GPX3 HLA-DRB1 SOSTDC1 CORO2A PAQR5 MAPRE3 TNNT1 HLA-DPA1 NDST3

Column: supplemental_data_duran_et_al_revised_ddab131.docx-6-Unnamed_0
Caption: as assessed with RT-qPCR probes against the HA tag (Fig. 1B) and total CLCN5 (**Supplementary Material, Fig. S1C**)  Click here for additional data file
Genes (5): CNGA2 SLC38A8 KRT7 CATSPER1 CDH1

Column: supplemental_data_duran_et_al_revised_ddab131.docx-7-Unnamed_0
Caption: as assessed with RT-qPCR probes against the HA tag (Fig. 1B) and total CLCN5 (**Supplementary Material, Fig. S1C**)  Click here for additional data file
Genes (20): STEAP1 PREX1 RAB38 LRTOMT ZRANB3 EXOSC8 PXYLP1 DRC10 CP PLAG1 CHCHD7 STEAP1B TMEM71 MIS12 TEX2 TCIM DYNC2H1 NUFIP1 LIN54 TNIK
